Paper: PMC13727960
Gene lists read by software from the paper's tables and supplementary files (Rummagene). Names were converted to human gene symbols, whatever the organism studied; row order is not kept.

Column: JOCD-25-e71228-s002.docx-0-Unnamed_0
Genes (7): HMOX1, DDIT4, SESN2, AKR1C2, AKR1C1, AKR1C3, CHAC1
